Paper: PMC9426036
Gene lists read by software from the paper's tables and supplementary files (Rummagene). Names were converted to human gene symbols, whatever the organism studied; row order is not kept.

Column: 13073_2022_1084_MOESM1_ESM.xls-SuppTable2_mutationCalls-Unnamed_1
Caption: that were subjected to whole genome sequencing (WGS) as part of the Genomics England **1**  Additional file 1: Supplementary Tables 1-6
Genes (7): IDH2 CDK6 TP53 TERT COL2A1 IDH1 CDKN2A

Column: 13073_2022_1084_MOESM1_ESM.xls-SuppTable6_DMP_WT_IDH2_genes-Unnamed_14
Caption: that were subjected to whole genome sequencing (WGS) as part of the Genomics England **1**  Additional file 1: Supplementary Tables 1-6
Genes (199): TMEM200B ADGRA1 MACROD1 DPYD OLFM4 ITGAM SIPA1 SNTG1 MYO3A EBF3 CRLF1 MAP3K11 MAPK8IP1 CAVIN3 SLC2A9 DMRTA2 MCCC1 HNF4G RFX8 MAP2K3 MYO15B CLDN15 OLAH B3GNT6 GRIA1 RAP1GAP LRP5 ATXN7 APC2 GRB10 COL23A1 MRPL48 ITGB2 ASTN1 ARMC6 PSMD1 PRKAG3 NOTCH1 B3GALNT1 TEX36 GRID2 MARCKSL1 NLRC5 SORCS1 NALF1 PODXL NPM1 BICC1 UGT1A10 SCARA5 ANKRD34C UNC5B TMEM63A TIPE1 FZD2 CMKLR1 COMP HOXD11 HIC1 IQSEC1 TCERG1L KLF15 KRTAP11-1 OR11A1 IGSF21 OR1L3 SPATA16 CHL1 HS3ST4 DPP10 CALN1 FABP1 OR2B3 KLK9 CLIP2 TMTC2 KCNE3 CARD19 RAI1 RBFOX1 DUXA RARA CDH17 STEAP3 KLK12 LDAF1 DCTD TASOR2 CASP8 KCNIP3 TIAL1 ZBED8 PCDH8 RNF213 COX7B2 MPPED1 C5AR2 KLHL36 HEATR4 CDC42EP3 MYO1D KRTAP13-3 USP44 CDK11B MRC2 KRTAP13-1 FBRSL1 RAB11FIP4 KIF2B RASA3 FHIP2A SKI CORO1B LDLR PCNX2 RASSF1 ADGRL4 ZCCHC14 KCNC2 IDUA GGN TLE1 KCNQ4 FLNC WFDC11 AOX1 IAPP SDK1 SNTG2 CLDN17 AIMP1 PGK2 FAR2 KRTAP24-1 ZNF318 SPP2 USP29 STIM1 NDRG1 SMAD3 SUSD6 PTBP3 PLPPR4 CAVIN1 PLOD1 TENT5B ENTREP2 NR2F2 OPCML POU2AF2 VAX2 GRHL3 FOXK1 ABHD8 CNTFR CDH22 CHST3 SLC15A5 CASP14 IFI44L PRR18 COPS4 SYNGAP1 FAM43A HEYL KRTAP7-1 DCHS1 TMEM140 SLC16A12 PRKCB SPG7 GTPBP8 ELMO1 SLC1A2 NRP2 PACRG KRTAP20-4 PEG3 GNG12 IKZF5 PKIA WNT4 PRRX2 PTPRN2 C1orf52 ANO1 SENP5 LRRC15 OR2H1 ZFHX4 CENPE GRM1 CDH4 GABRA1 MATN3 LUZP2 AFF3 NAPRT MAP3K20
